Gene lists read by software from the paper's tables and supplementary files (Rummagene). Names were converted to human gene symbols, whatever the organism studied; row order is not kept.

Genes (29): AGXT, AGXT2, ALDH4A1, ALDH5A1, CAD, EEF2, GAD1, GAD2, GADL1, GATB, GFPT2, GLUD1, GLUD2, GOT1, GOT1L1, GOT2, GPT2, KDM4B, KYAT1, KYAT3, OAT, PLOD1, PPAT, QARS1, QRSL1, SDHA, SDHB, SUCLG1, TP53
Column: 41389_2024_521_MOESM10_ESM.xlsx-Multi-omic_Netwrok-Name1

Genes (112): AADAT, AASS, ABAT, AGXT, AGXT2, ALDH18A1, ALDH4A1, ALDH5A1, ALKBH1, ALKBH4, ASNS, ASPH, BAAT, BBOX1, BCAT1, BCAT2, CAD, CSAD, CTPS1, CTPS2, EARS2, EPRS1, ESR1, FOLH1, FPGS, FTCD, GAD1, GAD2, GADL1, GATB, GATC, GATM, GCLC, GFPT1, GFPT2, GGH, GGT1, GGT5, GGT6, GGT7, GLS, GLS2, GLUD1, GLUD2, GLUL, GLYATL1, GLYATL1B, GMPS, GOT1, GOT1L1, GOT2, GPT, GPT2, HR, JMJD7, KDM2A, KDM2B, KDM3A, KDM3B, KDM4A, KDM4B, KDM4C, KDM4D, KDM4E, KDM5A, KDM5B, KDM5C, KDM5D, KDM6A, KDM6B, KDM7A, KDM8, KYAT1, KYAT3, NAALAD2, NAALADL1, NAALADL2, NADSYN1, NAGS, OAT, OPLAH, OXCT1, OXCT2, P3H1, P3H2, P3H3, P4HA1, P4HA2, P4HA3, PFAS, PHF8, PHYH, PLOD1, PLOD2, PLOD3, PPAT, PSAT1, QARS1, QRSL1, RIMKLA, RIMKLB, RIOX1, SDHA, SDHB, SUCLA2, SUCLG1, SUCLG2, SUGCT, TAT, TMLHE, TYW5, UTY
Column: 41389_2024_521_MOESM10_ESM.xlsx-Multi-omic_Netwrok-Name2

Genes (114): AADAT, AASS, ABAT, AGXT, AGXT2, ALDH18A1, ALDH4A1, ALDH5A1, ALKBH1, ALKBH4, ASNS, ASPH, BAAT, BBOX1, BCAT1, BCAT2, CAD, CSAD, CTPS1, CTPS2, EARS2, EEF2, EPRS1, ESR1, FOLH1, FPGS, FTCD, GAD1, GAD2, GADL1, GATB, GATC, GATM, GCLC, GFPT1, GFPT2, GGH, GGT1, GGT5, GGT6, GGT7, GLS, GLS2, GLUD1, GLUD2, GLUL, GLYATL1, GLYATL1B, GMPS, GOT1, GOT1L1, GOT2, GPT, GPT2, HR, JMJD7, KDM2A, KDM2B, KDM3A, KDM3B, KDM4A, KDM4B, KDM4C, KDM4D, KDM4E, KDM5A, KDM5B, KDM5C, KDM5D, KDM6A, KDM6B, KDM7A, KDM8, KYAT1, KYAT3, NAALAD2, NAALADL1, NAALADL2, NADSYN1, NAGS, OAT, OPLAH, OXCT1, OXCT2, P3H1, P3H2, P3H3, P4HA1, P4HA2, P4HA3, PFAS, PHF8, PHYH, PLOD1, PLOD2, PLOD3, PPAT, PSAT1, QARS1, QRSL1, RIMKLA, RIMKLB, RIOX1, SDHA, SDHB, SUCLA2, SUCLG1, SUCLG2, SUGCT, TAT, TMLHE, TP53, TYW5, UTY
Column: 41389_2024_521_MOESM10_ESM.xlsx-Multi-omic_network_topology-NAME

Paper: PMC11176181
